Gene lists read by software from the paper's tables and supplementary files (Rummagene). Names were converted to human gene symbols, whatever the organism studied; row order is not kept.

Genes (16): ATF1, BTG2, IGF1R, MET, NRP1, PDCD4, PRKDC, RAD51, ROCK1, SNX1, STAT3, TCEAL1, TIMP2, TLR1, TP53INP1, TRIB2
Column: cmar-11-4413.nxml--Target
Caption: miRNAs in proverbial oncogenic pathways emphasizes the necessity to exploit biological mechanisms of radioresistance (**Table 1**)  Roles of tissue-specific miRNAs in regulating lung cancer radiosensitivityp21γH2AXATF1ATM and DNA-PKcsPRKDCRAD51BTG2Bcl2 and Mcl1IGF1RTRIB2SNX1STAT3METPDCD4—ROCK1OCT4, SOX2, and Fascin 1ATM and HIF1αTIMP2mTORNRP1TLR1TP53INP1FoxO4

Paper: PMC6525830
